Paper: PMC12769715
Gene lists read by software from the paper's tables and supplementary files (Rummagene). Names were converted to human gene symbols, whatever the organism studied; row order is not kept.

Column: 10238_2025_Article_1989.nxml-Table_1-Gene_Locus_Symbol
Genes (5): APOL1, CERS2, PRKAG2, SHROOM3, UMOD

Column: 10238_2025_Article_1989.nxml-Table_3-Gene_ymbol
Genes (6): CCL2, CXCL10, IFNG, IL6, TLR4, TNF

Column: 10238_2025_Article_1989.nxml-Table_4-Gene_symbol
Genes (6): ACTA2, COL1A1, COL4A1, FN1, SERPINE1, TGFB1
